Paper: PMC12183210
Source: Rummagene, which extracts columns of genes from supplementary tables. Genes are given as human symbols even where the study used another organism, and not in the table's order.

Column: fimmu-16-1595222.nxml-Table_2-ID; Table3.xlsx-Sheet1-mRNA; Table4.xlsx-Sheet1-mRNA
Genes (6): DDX28, GLUL, NUCLEOLIN, RIOK1, RRS1, SUV39H1

Column: fimmu-16-1595222.nxml-Table_3-Gene
Genes (7): DDX28, GAPDH, GLUL, NUCLEOLIN, RIOK1, RRS1, SUV39H1

Column: Table1.xlsx-Sheet1-RiboRGs
Genes (336): AATF, ABCE1, ABT1, AFG2A, AFG2B, AIRIM, ANG, BMS1, BOP1, BRF1, BRIX1, BUD23, BYSL, C1D, C1QBP, CAVIN1, CDKN2A, CHD7, CUL4A, CUL4B, DCAF13, DDX10, DDX11, DDX17, DDX18, DDX21, DDX27, DDX28, DDX31, DDX3X, DDX47, DDX49, DDX51, DDX52, DDX54, DDX56, DHX29, DHX30, DHX37, DIMT1, DIS3, DKC1, DROSHA, EBNA1BP2, EFL1, EIF2A, EIF4A3, EIF6, EMG1, ERAL1, ERCC2, ERI1, ERI2, ERI3, ESF1, EXOSC1, EXOSC10, EXOSC2, EXOSC3, EXOSC4, EXOSC5, EXOSC6, EXOSC7, EXOSC8, EXOSC9, FASTKD2, FBL, FBLL1, FCF1, FDXACB1, FRG1, FTSJ3, GAR1, GEMIN4, GLUL, GNL2, GNL3L, GRWD1, GTF2H5, GTF3A, GTF3C1, GTF3C2, GTF3C3, GTF3C4, GTF3C5, GTF3C6, GTPBP10, GTPBP4, HEATR1, HEATR3, HELB, HELQ, IMP3, IMP4, IPPK, ISG20, ISG20L2, KAT2B, KRI1, KRR1, LAS1L, LOC128966634, LSG1, LSM6, LTO1, LTV1, LYAR, MACROH2A1, MACROH2A2, MAK16, MALSU1, MARS1, MDM2, MDN1, METTL15, METTL16, METTL17, METTL18, METTL25B, METTL5, MPHOSPH10, MPHOSPH6, MPV17L2, MRM1, MRM2, MRM3, MRPL1, MRPL10, MRPL20, MRPL22, MRPL36, MRPS11, MRPS2, MRPS7, MRTO4, MTERF3, MTERF4, MTG2, MTOR, MTREX, MYBBP1A, MYC, NAF1, NAT10, NGDN, NHP2, NIFK, NIP7, NLE1, NMD3, NOB1, NOC2L, NOC4L, NOL10, NOL11, NOL6, NOL8, NOL9, NOLC1, NOM1, NOP10, NOP14, NOP16, NOP2, NOP53, NOP56, NOP58, NOP9, NPM1, NPM3, NSA2, NSUN3, NSUN4, NSUN5, NUCLEOLIN, NUDT16, NUP88, NVL, PA2G4, PAK1IP1, PDCD11, PELP1, PES1, PIH1D1, PIH1D2, PIN4, POLR1B, POLR1C, POLR1E, POLR1G, POP4, POP5, POP7, PPAN, PRKDC, PTEN, PWP1, PWP2, RAN, RBFA, RBIS, RBM10, RCL1, REXO4, RIOK1, RIOK2, RIOK3, RIOX2, RNASEL, RPF1, RPF2, RPL10, RPL10A, RPL10L, RPL11, RPL14, RPL23A, RPL24, RPL26, RPL26L1, RPL27, RPL3, RPL35, RPL35A, RPL38, RPL3L, RPL5, RPL6, RPL7, RPL7A, RPL7L1, RPLP0, RPP25, RPP30, RPP38, RPP40, RPS10, RPS14, RPS15, RPS16, RPS17, RPS19, RPS2, RPS21, RPS24, RPS25, RPS27, RPS27L, RPS28, RPS5, RPS6, RPS7, RPS8, RPS9, RPSA, RPUSD1, RPUSD2, RPUSD3, RPUSD4, RRP1, RRP12, RRP15, RRP1B, RRP36, RRP7A, RRP8, RRP9, RRS1, RSL1D1, RSL24D1, SAMTOR, SART1, SBDS, SDAD1, SDE2, SENP3, SHQ1, SIRT7, SLX9, SMARCA4, SMARCB1, SNU13, SPIN1, SRFBP1, SURF6, SUV39H1, TAF1B, TBL3, TCOF1, TENT4B, TEX10, TFB1M, TFB2M, THUMPD1, TP53, TRAF7, TRMT112, TRMT61B, TSC1, TSR1, TSR2, TSR3, URB1, URB2, USP36, UTP11, UTP14A, UTP14C, UTP15, UTP18, UTP20, UTP23, UTP25, UTP3, UTP4, UTP6, VCX, WBP11, WDR12, WDR18, WDR3, WDR36, WDR43, WDR46, WDR55, WDR74, WDR75, XPO1, XRCC5, XRN2, YBEY, ZCCHC4, ZNF622, ZNF658, ZNHIT3, ZNHIT6

Column: Table3.xlsx-Sheet1-TF
Genes (32): AR, CEBPA, CEBPB, CREB1, CTCF, E2F6, EGR1, ELF1, ERG, ETS1, ETV1, FOXA1, FOXA2, GABPA, GATA1, HNF4A, HOXB13, MAX, MYC, MYCN, POLR2A, RAD21, RUNX1, SMC3, SPI1, STAG1, TAL1, TBP, TEAD4, USF1, USF2, YY1

Column: Table4.xlsx-Sheet1-RBP
Genes (24): ALYREF, DDX3X, ELAVL1, ELAVL3, FUS, G3BP1, HNRNPC, IGF2BP1, IGF2BP3, LIN28B, MBNL2, PTBP1, RBFOX2, RBMX, RNPS1, SERBP1, SRSF2, TARDBP, U2AF1, U2AF2, UPF1, YTHDC1, YTHDF1, YTHDF2
